Source: Rummagene, which extracts columns of genes from supplementary tables. Genes are given as human symbols even where the study used another organism, and not in the table's order.

Genes (7): LIG4 RAD54L POLB ATM RECQL LIG3 OGG1
Column: v1.xml-Table_1-Gene

Paper: PMC2629144
